Paper: PMC10685607
Gene lists read by software from the paper's tables and supplementary files (Rummagene). Names were converted to human gene symbols, whatever the organism studied; row order is not kept.

Column: 13046_2023_2892_MOESM1_ESM.docx-2-Antibody
Caption: (Guangzhou, China). Target sequences of the shRNA and siRNA are listed in Supplemental Table **S1**  Supplementary Material 1: Figure S1. The construction of RIT1 knockdown HCC cell lines. (A) Western blot analysis of RIT1 protein expression in HCC cell lines. (B) MHCC-97H and HCC-LY10 cells with silencing RIT1 expression were stably established by lentivirus transduction. The expression levels of RIT1 were verified by qPCR and western blot. Figure S2. Knockdown of RIT1 induces cell cycle arrest in HCC cells. (A) Flow cytometry analysis of cell cycle for MHCC-97H cells with RIT1 knockdown and control (left). The quantitation histogram showing the percentage of cells in different phases of the cell cycle (right). Data are presented as mean ± SD of three independent experiments. *** P < 0.001. The P values were calculated by unpaired Student’s t test. Figure S3. RIT1 concentrated around the chromosomes during mitosis. (A) Immunofluorescence staining of Myc-tag (red) and DAPI (blue) shows the distribution of RIT1 at different cell cycle phases in Hep3B cells transfected with Myc-RIT1 plasmid. Scale bars, 20 µm. Figure S4. RIT1-interacting protein screened by Co-IP and MS. (A) The Venn diagram of protein expression abundance in Myc-RIT1 group, which is three times higher than that of the IgG group in Huh7, HCC-LY10 and Hep3B cells. (B) Interaction analysis of SMC2, PLK1, and PRKDC with RIT1 in HCC-LY10 and Huh7 cells transfected with Myc-RIT1 plasmid by Co-IP and western blot. Cell lysates from indicated cells were immunoprecipitated using anti-Myc antibody. Figure S5. The co-localization of RIT1 and SMC3 during mitosis in Hep3B cells. (A) The co-localization of RIT1 and SMC3 during interphase and different phases of mitosis was analyzed by co-immunofluorescence staining (Myc-RIT1: red, SMC3: green, DAPI: blue) in Hep3B cells transfected with Myc-RIT1 plasmid. Scale bars, 20 µm. Figure S6. SMC3 is upregulated in HCC tissues and knockdown of SMC3 contributes to mitotic catastrophe. (A) Western blot analysis of protein expression of SMC3 in 36 paired HCC and adjacent non-cancerous tissues in our lab. (B) The fold changes of SMC3 protein expression levels in HCC tissues compared with adjacent non-cancerous tissues. (C) The protein expression and mRNA expression of SMC3 in HCC cell lines. (D) MHCC-97H and HCC-LY10 cells with silencing SMC3 expression were stably established by lentivirus transduction. The protein levels of SMC3 were verified by western blot. (E) The quantitation histogram of colony numbers for MHCC-97H and HCC-LY10 cells with SMC3 knockdown and control. (F) Representative immunofluorescence staining images of α-tubulin (red) and DAPI (blue) show multipolar spindles formation during mitosis in HCC-LY10 cells with SMC3 knockdown (left). The quantitation histogram showing the percentage of multispindle polar cells (right). (G) Representative immunofluorescence staining images of α-tubulin (red) and DAPI (blue) show multinucleated, heterogen [...]
Genes (7): SMC3, PDS5A, SMC2, PLK1, PRKDC, RIT1, PDS5B
